Paper: PMC10928474
Gene lists read by software from the paper's tables and supplementary files (Rummagene). Names were converted to human gene symbols, whatever the organism studied; row order is not kept.

Column: br-20-04-01752.nxml-Table_I-Unnamed_3
Genes (20): MYC NFU1 SRSF9 TLK1 FNBP1 ADAP1 EDEM2 POLR3C SRRM2 BTBD9 IGSF3 MYO6 PRKDC PRPF18 SETD5 SERPINF2 DLG5 BARX2 CHP2 ITPR2

Column: br-20-04-01752.nxml-Table_IV-Symbol
Genes (10): MYC MYH9 PRKDC APP LCK FLNA TERF2 ELAVL1 UBC BRCA1
